Paper: PMC9109124
Source: Rummagene, which extracts columns of genes from supplementary tables. Genes are given as human symbols even where the study used another organism, and not in the table's order.

Column: jitc-2022-004574supp002.xlsx-Supplementary_table_1-Supplementary_table_1_Custom_Gene_Set_Panel_for_NanoString_nCounter_Gene_Expression
Genes (26): ADCY2 ANAPC10 CCR8 CD226 CD69 CRTAM EYA1 FABP5 FGFBP2 HIF1A JUP KLF2 MKI67 NR4A1 PMEL PRDM1 PVRIG RGS1 S1PR1 SFN SOX10 TAF9 TGFBR1 TGFBR2 TOX ZNF683

Column: jitc-2022-004574supp002.xlsx-Supplementary_table_4-Unnamed_4
Genes (13): DDX3X DOCK1 GXYLT1 HLA-DQA2 NAA30 NSF PARP12 PLA2G4A RANBP6 SPATA2L TMEM201 VIRMA ZDBF2

Column: jitc-2022-004574supp002.xlsx-Supplementary_table_5-Unnamed_4
Genes (28): ABHD12 AVL9 CCDC51 CDK8 CDKN1C DDX3X DOCK1 DST EPS15L1 GMPPB GXYLT1 HLA-DQA2 HSPA13 MAPK8IP1 MOCS3 NAA30 NSF PARP10 PARP12 PLA2G4A PPP2R2B RABEP1 RANBP6 SPAST SRPK1 VIRMA WDR81 ZDBF2
